Paper: PMC12033372
Source: Rummagene, which extracts columns of genes from supplementary tables. Genes are given as human symbols even where the study used another organism, and not in the table's order.

Column: 41467_2025_58752_MOESM3_ESM.xlsx-Massspec_oldpero_youngpero-Unnamed_3
Genes (469): A2ML1 ABCC6 ACLY ACO2 ACTG1 ACTN1 ACTN4 ACTR3 AGBL5 AGPS AHCY AHNAK AHNAK2 ALDOA ALDOC ALOX12B ALYREF ANXA1 ANXA2 ANXA5 APMAP APOD ARG1 ARL6IP1 ARPC2 ARPC3 ARPC4 ARPC5 ARPP19 ATP1A1 ATP1B3 ATP2A2 ATP5F1A ATP5F1B ATP5F1D ATP5PO ATP6V1G2 AZGP1 BAIAP2 BSG C4B C6orf132 CACYBP CALD1 CALML5 CALR CANX CAPN1 CAPRIN1 CAPZA1 CAPZB CASP14 CAT CAV1 CAVIN1 CAVIN3 CC2D1A CCDC124 CCDC47 CCT2 CCT3 CCT5 CCT6A CCT7 CCT8 CD44 CD59 CDC50A CDK1 CDSN CFL1 CHMP4B CHMP5 CKAP4 CLIC1 CLIP2 CLTB CNOT12 COA6 COL14A1 COL1A1 COL1A2 COL4A1 COL5A1 COLGALT1 CORO1A CORO1C COX4I1 COX5A CPA4 CPNE3 CROCC CSRP1 CSRP2 CST6 CTNNA1 CTSB CTSC CTSD DCD DDOST DDX3X DDX5 DEFA3 DLD DMBT1 DNAJC2 DPYSL2 DSC1 DSC3 DSG1 DSP DYNC1H1 DYNC1I2 DYNLRB1 EBP EDF1 EEF1A1 EEF1B2 EEF1D EEF1G EEF2 EHD2 EIF1AX EIF2S1 EIF2S3 EIF3B EIF3I EIF3J EIF3L EIF4A1 EIF4B EIF4G1 EIF4H EIF5A ELAVL1 ENO1 EPRS1 ERP29 EZR FABP5 FAM107B FASN FDFT1 FKBP10 FLNA FLNB FN1 FOSB FRMD4A FTH1 FUBP1 FUS FXR1 G3BP1 G6PD GANAB GAPDH GEMIN5 GGCT GLUD1 GNB1 GPI GSDMA GSS GSTP1 H1-0 H1-10 H1-2 H1-4 H1-5 H2AC14 H2AC6 H2BC14 H3C15 H4C1 HK1 HMGB1 HMGB2 HNRNPA1 HNRNPA2B1 HNRNPAB HNRNPC HNRNPD HNRNPH1 HNRNPK HNRNPM HNRNPU HSD17B4 HSP90AA1 HSP90AB1 HSP90B1 HSPA1A HSPA5 HSPA6 HSPA8 HSPA9 HSPB1 HSPD1 HSPE1 HSPG2 IGF2BP2 IGF2BP3 IKBIP IQGAP1 ITCH ITGA6 ITGB1 ITGB4 JCHAIN JUP KARS1 KATNAL2 KIF5B KLK7 KPLCE KPRP KRT18 KRT6B LAMB3 LAMC2 LAMP1 LASP1 LCN1 LDHA LDHB LGALS1 LGALS3 LGALS7 LMNA LPP LRPPRC LRRC59 LTBP2 LTBP4 LTF LYZ MAGEE1 MANF MAP2 MAP4 MAPRE1 MAPT MBNL1 MDH2 MECP2 MGMT MRPL12 MSN MTHFD1 MUSTN1 MYH9 MYL12A MYL6 MYLK MYO1B MYOF NME2 NONO NPC2 NPM1 NUCLEOLIN P4HB PA2G4 PABPC1 PANK4 PARK7 PCBP1 PCBP2 PDAP1 PDIA3 PDIA4 PDIA6 PEX14 PFN1 PGAM1 PGRMC2 PHB1 PHB2 PIP PKM PKP1 PLEC POF1B PPIA PPIB PRDX1 PRDX2 PRDX4 PRKRA PRRC2C PRSS3 PSMA1 PSMA3 PSMA4 PSMA5 PSMA6 PSMA7 PSMB4 PSMB5 PSMB6 PSMD11 PTMS PTPN1 PYGB RAB11B RAB1B RAB7A RAC1 RACK1 RALY RAN RBM14 RBM3 RBMX RDX RIDA RPL10A RPL11 RPL12 RPL13 RPL13A RPL14 RPL15 RPL17 RPL18 RPL18A RPL22 RPL23 RPL23A RPL24 RPL26L1 RPL27 RPL29 RPL3 RPL30 RPL31 RPL34 RPL35A RPL36AL RPL4 RPL5 RPL6 RPL7 RPL7A RPL8 RPL9 RPLP0 RPLP1 RPLP2 RPN1 RPN2 RPS10 RPS11 RPS12 RPS13 RPS14 RPS15A RPS16 RPS17 RPS18 RPS19 RPS20 RPS25 RPS26 RPS27 RPS27A RPS28 RPS3 RPS3A RPS4X RPS7 RPS8 RPS9 RPSA RRAS2 RRBP1 RTCA RTN4 S100A10 S100A11 S100A14 S100A16 S100A2 S100A6 S100A7 S100A8 S100A9 SBDS SCP2 SEC61B SEPTIN10 SEPTIN11 SEPTIN9 SERBP1 SERPINB12 SERPINB3 SERPINB4 SERPINB5 SERPINH1 SFN SFPQ SLC1A5 SLC25A3 SLC25A5 SLC25A6 SLC3A2 SND1 SNRPD3 SPCS3 SPRR1B SPTAN1 SPTBN1 SQOR SRP14 SRP72 SSR1 SSR4 STIP1 STX7 SUPT5H SYNCRIP SYNE1 SZRD1 TAGLN2 TALDO1 TCEA1 TCP1 TDRD7 TESMIN TGM1 TGM3 TIMM10 TKT TMED10 TMED7 TMED9 TMPO TMSB4X TOMM22 TPI1 TPM3 TPP1 TPT1 TUBB TUBB4B TXN TXNDC5 UACA UBXN4 UQCRC1 UTS2 VAPA VAPB VCL VCP VDAC1 VDAC2 VIM VTN VWF WIPF1 XRCC6 YBX1 YBX3 YWHAB YWHAE YWHAG YWHAZ

Column: 41467_2025_58752_MOESM3_ESM.xlsx-Detected_peroxisomal_protein-Column2
Genes (68): ABCD3 ACAA1 ACAD11 ACAT1 ACAT2 ACBD5 ACOT8 ACOX1 ACSL1 ACSL3 ACSL4 ACTG1 AGPS ALDH3A2 ARF1 ATAD1 CAT CAV1 CNOT1 CROT CYB5A CYB5R3 DECR2 DNM1L ECH1 ECI2 EHHADH FAR1 FDPS FIS1 G6PD GLS GRHPR GSTK1 HK1 HK2 HMGCR HSD17B4 HSDL2 HSPD1 IDH1 IMPDH2 LDHA LONP2 MAVS MDH1 MGST1 MYO5A NUDT19 OXCT1 PAICS PDIA6 PEX11B PEX14 PRDX1 PRDX5 RAB2A RHOA RIDA SCCPDH SCP2 SOD2 TKT TYSND1 VAPA VAPB VIM VWA8

Column: 41467_2025_58752_MOESM3_ESM.xlsx-GOBP_oldpero_youngpero-Unnamed_4
Genes (66): ACLY ACO2 AGPS ALDOA ALDOC ALOX12B ANXA1 APOD ARG1 ATP1A1 ATP5F1A ATP5F1B BSG CAT CAV1 CDK1 CPNE3 DLD EBP EDF1 ENO1 FABP5 FASN FDFT1 G6PD GAPDH GLUD1 GPI GSTP1 HK1 HNRNPD HSD17B4 HSP90AA1 HSP90AB1 HSPD1 HSPG2 LDHA LDHB MAPT MDH2 MECP2 MTHFD1 NPC2 PARK7 PEX14 PGAM1 PHB2 PKM PRDX1 PRDX2 PRDX4 RAB7A RAC1 RACK1 RAN RPS27A RPS3 SCP2 TALDO1 TKT TPI1 TPP1 TXN VAPA VAPB VDAC1

Column: 41467_2025_58752_MOESM3_ESM.xlsx-GOBP_PeroMitoTr_Pero-Unnamed_3
Genes (176): ACAA2 ACADM ACAT1 ACAT2 AFG3L2 AGPS AK4 AKR1B1 ALOX12B ANXA1 ANXA3 ATL3 ATP5F1B BCAP31 BLVRA CAPNS1 CASP14 CAT CD44 CDC20 CDC42 CDK6 CHCHD2 CHP1 CLUH CNOT12 COL8A1 COX5B COX6C COXFA4 CPOX CYCS DCD DLAT DLST DPM3 DSG1 DSG2 DSP ECHS1 EPHA2 ERO1A ETFA ETFB ETHE1 EXOC5 FAM162A FASN FTH1 GAPDH GPD2 GPX8 GRHPR GSDMA GSK3A GSTP1 HADH HCCS HMGB1 HMGB2 HMOX1 HMOX2 HP HSD17B4 HSP90AB1 IDH3A ITGA3 ITGA5 ITGB1 JUP KDSR KRT18 KRT6B LAMC1 LDHA LDHB LMAN1 LMNA MDH2 MIB1 MLEC MMP1 MRPL1 MRPL13 MRPL14 MRPL23 MRPS23 MRPS26 MRPS27 MRPS34 MT-CO2 MYH10 NDUFA12 NDUFA5 NDUFA6 NDUFAB1 NDUFAF3 NDUFB10 NDUFB3 NDUFB4 NDUFB6 NDUFB9 NDUFS3 NDUFS6 NDUFV2 NIPSNAP2 NPEPPS NUCB1 P4HB PARK7 PDIA3 PDIA4 PDLIM1 PFKL PHGDH PLOD1 POFUT1 PPIF PPP1CA PPP1CB PRDX1 PRDX2 PSMA1 PSMA4 PSMA6 PSMA7 PSMB5 PSMB6 PSMB7 PSMD4 PYGB RAB11B RAB14 RAB18 RAB2A RAB32 RAB3D RAC2 RALA RDH11 RELB RHOA RHOG S100A8 S100A9 SCCPDH SCD SDHA SDHB SERPINB5 SPARC SQLE STOML2 STXBP1 SUCLG1 TFAM TGM1 TGM3 TIMM23 TIMM44 TIMM9 TMED2 TMED5 TMED9 TMEM126A TMSB4X TOMM40 TOMM70 TXN UQCRH UQCRQ VAMP3 VAT1 VWF YWHAZ ZYX
